Paper: PMC7791116
Source: Rummagene, which extracts columns of genes from supplementary tables. Genes are given as human symbols even where the study used another organism, and not in the table's order.

Column: 41419_2020_3318_MOESM12_ESM.xlsx-shDANCR_1-Unnamed_5
Caption: changes in the expression of a large number of genes (Fig. 4A and Table S**3**)  Supplemental Table S3
Genes (232): ADARB1 AGO1 AKR1B10 ANKRD11 AP3S1 AREG ARHGAP21 ARHGDIA ARID3B ATF5 ATG12 ATP2B4 BCL7B BEST1 BMAL2 BPNT1 BTNL9 CA2 CAMKK2 CANT1 CANX CAP1 CAPNS1 CCND1 CCNP CDC50A CDIP1 CDK6 CDKL5 CEBPD CEMIP2 CENPO CERS5 CHPF2 CLMP CLTB COL17A1 COL20A1 COL27A1 CORIN CPA4 CTDSPL CYBRD1 CYLD CYP1A1 CYP27A1 DAG1 DNAJB9 DUSP4 DUSP5 EBAG9 EFCAB12 EGR1 EHBP1 EOGT EPAS1 FBN2 FERMT1 FGFRL1 FKBP14 FKTN FLVCR1 FRS2 FSTL3 FTH1 FYTTD1 GABARAPL1 GALNT13 GEN1 GLIPR1 GLIS3 GNPNAT1 GPAT3 GPR183 GPRASP1 GPRASP3 GREB1L HAUS2 HBEGF HIC1 HIPK1 HKDC1 HMGA2 HRAS HRNR HSPA5 IFNE IL31RA IL6R INPP1 JMJD4 KAT6A KBTBD8 KCNK3 KCTD6 KIF1A KIF21B KIF7 KIRREL1 KLF5 KLHL26 KRT14 KRT5 KRTAP2-3 LAMB3 LCN2 LETM2 LGALSL LIPH LOC122539214 LURAP1L MANEAL MAPRE2 MCMDC2 METTL15 METTL16 MGLL MISO1 MMP20 MOGS MTSS1 MYBPH NACC1 NECAP2 NFE2L1 NKTR PAWR PCDHB13 PDE2A PDP2 PDPK1 PHLDA2 PIP4K2C PLBD2 PMP22 POU2F1 PPM1A PPP1R15A PRDM1 PRDM2 PRELID1 PROCR QKI R3HDM4 RAB11A RAB11FIP2 RAD23B RBM38 RBSN RCN1 RHOQ RNASE1 RNF185 ROR1 RPE65 RUNX2 S100A14 SAMD4A SCFD2 SCN8A SELENOT SEMA6B SEMA7A SERPINE2 SFN SH3RF2 SLC15A2 SLC16A6 SLC25A24 SLC35A3 SLC35A4 SLC36A1 SLC7A6 SNX12 SOCS6 SPRED3 SPRR2D SPTSSB SPX SRGAP1 SRPRA STEAP2 STK24 STK40 SYT1 SZRD1 TBC1D3C TBX4 TCEA1 TDG TEAD3 TERF2IP TET3 TLCD3A TMEM259 TMEM41A TMEM64 TMOD3 TMPRSS7 TNC TNFRSF9 TOR1AIP1 TRIM29 TRIM32 TRIM52 TRIM56 TSLIG3A TSLIG3B TSN TUBA4A VCAN VDR WDR20 WDR26 WNT2B WNT3A WNT7B WNT9A YWHAB ZBTB1 ZFAND3 ZKSCAN1 ZNF114 ZNF224 ZNF227 ZNF329 ZNF34 ZNF460 ZNF530 ZNF566 ZNF596 ZNF684

Column: 41419_2020_3318_MOESM12_ESM.xlsx-shDANCR_1-Unnamed_7
Caption: changes in the expression of a large number of genes (Fig. 4A and Table S**3**)  Supplemental Table S3
Genes (235): ADARB1 AGO1 AKR1B10 ANKRD11 AP3S1 AREG ARHGAP21 ARHGAP42 ARHGDIA ARID3B ATF5 ATG12 ATP2B4 BCL7B BEST1 BMAL2 BPNT1 BTNL9 CA2 CAMKK2 CANT1 CANX CAP1 CAPNS1 CCND1 CCNP CDC50A CDIP1 CDK6 CDKL5 CEBPD CEMIP2 CENPO CERS5 CHPF2 CLMP CLTB COL17A1 COL20A1 COL27A1 CORIN CPA4 CTDSPL CYBRD1 CYLD CYP1A1 CYP27A1 DAG1 DNAJB9 DUSP4 DUSP5 EBAG9 EFCAB12 EGR1 EHBP1 EOGT EPAS1 FBN2 FERMT1 FGFRL1 FKBP14 FKTN FLVCR1 FRS2 FSTL3 FTH1 FYTTD1 GABARAPL1 GALNT13 GEN1 GLIPR1 GLIS3 GNPNAT1 GPAT3 GPR183 GPRASP1 GPRASP3 GREB1L HAUS2 HBEGF HIC1 HIPK1 HKDC1 HMGA2 HRAS HRNR HSPA5 IFNE IL31RA IL6R INPP1 JMJD4 KAT6A KBTBD8 KCNK3 KCTD6 KIF1A KIF21B KIF7 KIRREL1 KLF5 KLHL26 KRT14 KRT5 KRTAP2-3 LAMB3 LCN2 LETM2 LGALSL LIPH LURAP1L MANEAL MAPRE2 MCMDC2 METTL15 METTL16 MGLL MISO1 MMP20 MOGS MT-ND1 MT-ND2 MT-ND3 MTSS1 MYBPH NACC1 NECAP2 NFE2L1 NKTR PAWR PCDHB13 PDE2A PDP2 PDPK1 PHLDA2 PIP4K2C PLBD2 PMP22 POU2F1 PPM1A PPP1R15A PRDM1 PRDM2 PRELID1 PROCR QKI R3HDM4 RAB11A RAB11FIP2 RAD23B RBM38 RBSN RCN1 RHOQ RNASE1 RNF185 ROR1 RPE65 RUNX2 S100A14 SAMD4A SCFD2 SCN8A SELENOT SEMA6B SEMA7A SERPINE2 SFN SH3RF2 SLC15A2 SLC16A6 SLC25A24 SLC35A3 SLC35A4 SLC36A1 SLC7A6 SNX12 SOCS6 SPRED3 SPRR2D SPTSSB SPX SRGAP1 SRPRA STEAP2 STK24 STK40 SYT1 SZRD1 TBC1D3C TBX4 TCEA1 TDG TEAD3 TERF2IP TET3 TLCD3A TMEM259 TMEM41A TMEM64 TMOD3 TMPRSS7 TNC TNFRSF9 TOR1AIP1 TRIM29 TRIM32 TRIM52 TRIM56 TSLIG3A TSLIG3B TSN TUBA4A VCAN VDR WDR20 WDR26 WNT2B WNT3A WNT7B WNT9A YWHAB ZBTB1 ZFAND3 ZKSCAN1 ZNF114 ZNF224 ZNF227 ZNF329 ZNF34 ZNF460 ZNF530 ZNF566 ZNF596 ZNF684

Column: 41419_2020_3318_MOESM12_ESM.xlsx-shDANCR_1-Down-regulated
Caption: changes in the expression of a large number of genes (Fig. 4A and Table S**3**)  Supplemental Table S3
Genes (306): ABRACL ACBD4 ACOX1 ACP7 ACTR2 ACVR1B ADGRF1 ADI1 ADIPOR2 AGO4 AGPAT5 AK8 ALDH7A1 ALDOC AMIGO2 APOOL ARID5B ARSD ATG16L1 ATP6AP2 ATP8A1 B4GALT6 BBX BECN1 BEX3 BMP2K BNIP3L BOLA1 BPHL BRMS1L C2CD2 C6orf89 CA9 CAB39 CACNA2D4 CACNB3 CAPN6 CARD10 CARMIL2 CARMIL3 CAV2 CCDC6 CCDC74A CD164L2 CD24 CDC73 CDCA7L CDK4 CEP68 CFL2 CLEC11A CLYBL CNEP1R1 CNN2 COL12A1 CPLX2 CRIP2 CTH D2HGDH DBNDD1 DDIT4L DENND10 DEPDC1 DESI2 DHRS3 DIXDC1 DNALI1 DOC2A DUSP6 ECT2 ELMOD2 EML4 ENO2 ENTPD2 ERAL1 FAM117B FAM217B FAT4 FBXO2 FBXO34 FGF2 FHAD1 FLOT2 FOXH1 FOXL1 FSD1L FXYD3 FZD2 GASK1B GATAD2B GCA GCH1 GLCE GNAZ GPD1L GPR161 GPR180 GPRIN3 GRAMD2A GRID2IP GSTA4 GSTCD GSTT2 HES2 HFE HJURP HK2 HOOK1 ID1 IDI1 IER2 IL18 ILDR1 IMPA2 ING4 IPO8 ITGA2 JADE2 JRK KCNK9 KCNMB4 KDSR KIAA1191 KIFC2 KLF12 KLHL24 KLHL8 LASP1 LASP1NB LENG8 LFNG LMO1 LOC400499 LONRF1 LPCAT1 LRIG2 M6PR MAGEA3 MAGEA6 MBD6 MEA1 MED18 MED29 MEIOSIN METAP1 MFNG MIS12 MLEC MLLT1 MMEL1 MORN3 MPHOSPH6 MPZL1 MRAS MRPL19 MTMR10 NAA30 NAA50 NEK7 NPR3 NR2F1 NSL1 NUDCD1 NUDT16 NUDT6 OGDHL OPRL1 ORC4 P2RY6 P4HA1 PALM3 PAPLN PAPPA PAX2 PCED1A PCMTD1 PCSK9 PDCD2 PDCD4 PDLIM5 PDPR PDSS2 PHETA1 PIR PJVK PLEKHA2 PLPPR4 PLS1 PNRC1 PPFIA4 PPP1R26 PRDX1 PRODH PRR36 PRUNE1 PSMD10 RAB11FIP4 RAB21 RAB37 RAB8B RANBP10 RBL2 RBM24 RDX RFX5 RHBDD1 RIDA RIMS3 RNF157 RNF217 SACK1H SACS SAMD11 SCAMP2 SCD SCNN1A SDC4 SELENOF SELENOP SEPHS2 SERBP1 SGPP1 SH3BGRL SH3BP5L SHFL SIAE SKA1 SKIDA1 SKIL SLC25A30 SLC2A3 SLC39A11 SLC4A8 SLC50A1 SLC66A3 SLC6A6 SLC7A2 SMAD6 SMARCA1 SMC1B SMIM29 SNRPD2 SOCS2 SORT1 SPCS3 SPRY1 SPTB ST3GAL4 STING1 STK17B STOX1 STPG3 SUCO SUOX SYNGR3 TAB3 TADA2B TAF7 TCTA TDP2 TENT5A TENT5C TGFBR1 THAP9 TIGD3 TJP3 TLE6 TM9SF4 TMED2 TMEM164 TMEM170B TMEM209 TMEM37 TMEM38B TMTC4 TNKS TPBG TPM3 TRIAP1 TRIM2 TRIM46 TRPM8 UBE2V2 USP13 VANGL1 VBP1 VPS26A VPS35 VSNL1 WDR31 XIAP YPEL3 ZBTB21 ZBTB43 ZBTB44 ZBTB45 ZCCHC24 ZMYND11 ZNF281 ZNF292 ZNF507 ZNF518A ZNF652 ZNF672 ZNF74 ZNF827

Column: 41419_2020_3318_MOESM12_ESM.xlsx-shDANCR_1-Unnamed_14
Caption: changes in the expression of a large number of genes (Fig. 4A and Table S**3**)  Supplemental Table S3
Genes (326): ABRACL ACBD4 ACOX1 ACP7 ACTR2 ACVR1B ADGRF1 ADI1 ADIPOR2 AGO4 AGPAT5 AK8 ALDH7A1 ALDOC AMIGO2 ANK3 APOOL ARID5B ARMC5 ARSD ATG16L1 ATP6AP2 ATP8A1 B4GALT6 BBX BECN1 BEX3 BMP2K BNIP3L BOLA1 BPHL BRMS1L C2CD2 C6orf89 CA9 CAB39 CACNA2D4 CACNB3 CAPN6 CARD10 CARMIL2 CARMIL3 CAV2 CCDC6 CCDC74A CD164L2 CD24 CDC73 CDCA7L CDK4 CEP68 CFL2 CLDN4 CLEC11A CLYBL CNEP1R1 CNN2 COL12A1 CPLX2 CRIP2 CTH D2HGDH DBNDD1 DDIT4L DENND10 DEPDC1 DESI2 DHRS3 DIXDC1 DNALI1 DOC2A DUSP6 ECT2 EHHADH ELMOD2 EML4 ENO2 ENTPD2 ERAL1 FAM117B FAM217B FAT4 FBXO2 FBXO34 FGF2 FHAD1 FLOT2 FOXH1 FOXL1 FRAS1 FSD1L FXYD3 FZD2 GASK1B GATAD2B GCA GCH1 GLCE GNAZ GPD1L GPR161 GPR180 GPRIN2 GPRIN3 GRAMD2A GRID2IP GSTA4 GSTCD GSTT2 HES2 HFE HJURP HK2 HOOK1 IDI1 IER2 IL18 ILDR1 IMPA2 ING4 IPO8 ITGA2 JADE2 JRK KCNK9 KCNMB4 KDSR KIAA1191 KIFC2 KLF12 KLHL24 KLHL8 LASP1 LASP1NB LENG8 LFNG LIPA LMO1 LNX1 LOC400499 LONRF1 LPCAT1 LRIG2 M6PR MAGEA3 MAGEA6 MBD6 MEA1 MED18 MED29 MEIOSIN METAP1 MFNG MIS12 MLEC MLLT1 MMEL1 MORN3 MPHOSPH6 MPZL1 MRAS MRPL19 MTDH MTMR10 MTUS1 MXRA8 NAA30 NAA50 NEK7 NFIX NPR3 NR2F1 NRAS NSL1 NUDCD1 NUDT16 NUDT6 OGDHL OPRL1 ORC4 P2RY6 P4HA1 PALM3 PAPLN PAPPA PAX2 PBX1 PCED1A PCMTD1 PCSK9 PDCD2 PDCD4 PDLIM5 PDPR PDSS2 PHETA1 PIR PJVK PLEKHA2 PLPPR4 PLS1 PNRC1 PPARA PPFIA4 PPP1R26 PRDX1 PRODH PRR36 PRUNE1 PSMD10 RAB11FIP4 RAB21 RAB37 RAB8B RANBP10 RBL2 RBM24 RDX RFX5 RHBDD1 RIDA RIMS3 RMDN1 RNF157 RNF217 SACK1H SACS SAMD11 SCAMP2 SCD SCNN1A SDC4 SELENOF SELENOP SEPHS2 SERBP1 SGPP1 SH3BGRL SH3BP5L SHFL SIAE SKA1 SKIDA1 SKIL SLC25A30 SLC2A3 SLC39A11 SLC4A8 SLC50A1 SLC66A3 SLC6A6 SLC7A2 SMAD6 SMARCA1 SMARCB1 SMC1B SMIM29 SNRPD2 SNX32 SOCS2 SORT1 SPCS3 SPRY1 SPTB ST3GAL4 STING1 STK17B STOX1 STPG3 SUCO SUOX SYNGR3 TAB3 TADA2B TAF7 TCTA TDP2 TENT5A TENT5C TGFBR1 THAP9 TIGD3 TJP3 TLE6 TM9SF4 TMED2 TMEM164 TMEM170B TMEM209 TMEM37 TMEM38B TMTC4 TNKS TPBG TPM3 TRIAP1 TRIM2 TRIM46 TRPM8 UBE2V2 USP13 VANGL1 VBP1 VGF VPS26A VPS35 VSNL1 WDR31 WNT8B XIAP YPEL3 ZBTB21 ZBTB43 ZBTB44 ZBTB45 ZCCHC24 ZMYND11 ZNF281 ZNF292 ZNF507 ZNF518A ZNF579 ZNF652 ZNF672 ZNF74 ZNF827

Column: 41419_2020_3318_MOESM12_ESM.xlsx-shDANCR_1-Unnamed_16
Caption: changes in the expression of a large number of genes (Fig. 4A and Table S**3**)  Supplemental Table S3
Genes (325): ABRACL ACBD4 ACOX1 ACP7 ACTR2 ACVR1B ADGRF1 ADI1 ADIPOR2 AGO4 AGPAT5 AK8 ALDH7A1 ALDOC AMIGO2 ANK3 APOOL ARID5B ARMC5 ARSD ATG16L1 ATP6AP2 ATP8A1 B4GALT6 BBX BECN1 BEX3 BMP2K BNIP3L BOLA1 BPHL BRMS1L C2CD2 C6orf89 CA9 CAB39 CACNA2D4 CACNB3 CAPN6 CARD10 CARMIL2 CARMIL3 CAV2 CCDC39 CCDC6 CCDC74A CD164L2 CD24 CDC73 CDCA7L CDK4 CEP68 CFL2 CLDN4 CLEC11A CLYBL CNEP1R1 CNN2 COL12A1 CPLX2 CRIP2 CTH D2HGDH DBNDD1 DDIT4L DENND10 DEPDC1 DESI2 DHRS3 DIXDC1 DNALI1 DOC2A DUSP6 ECT2 EHHADH ELMOD2 EML4 ENO2 ENTPD2 ERAL1 FAM117B FAM217B FAT4 FBXO2 FBXO34 FGF2 FHAD1 FLOT2 FOXH1 FOXL1 FRAS1 FSD1L FXYD3 FZD2 GASK1B GATAD2B GCA GCH1 GLCE GNAZ GPD1L GPR161 GPR180 GPRIN2 GPRIN3 GRAMD2A GRID2IP GSTA4 GSTCD GSTT2 HES2 HFE HJURP HK2 HOOK1 IDI1 IER2 IL18 ILDR1 IMPA2 ING4 IPO8 ITGA2 JADE2 JRK KCNK9 KCNMB4 KDSR KIAA1191 KIFC2 KLF12 KLHL24 KLHL8 LASP1 LASP1NB LENG8 LFNG LIPA LMO1 LNX1 LONRF1 LPCAT1 LRIG2 M6PR MAGEA3 MAGEA6 MBD6 MEA1 MED18 MED29 MEIOSIN METAP1 MFNG MIS12 MLEC MLLT1 MMEL1 MORN3 MPHOSPH6 MPZL1 MRAS MRPL19 MTDH MTMR10 MTUS1 MXRA8 NAA30 NAA50 NEK7 NFIX NPR3 NR2F1 NRAS NSL1 NUDCD1 NUDT16 NUDT6 OGDHL OPRL1 ORC4 P2RY6 P4HA1 PALM3 PAPLN PAPPA PAX2 PBX1 PCED1A PCMTD1 PCSK9 PDCD2 PDCD4 PDLIM5 PDPR PDSS2 PHETA1 PIR PJVK PLEKHA2 PLPPR4 PLS1 PNRC1 PPARA PPFIA4 PPP1R26 PRDX1 PRR36 PRUNE1 PSMD10 RAB11FIP4 RAB21 RAB37 RAB8B RANBP10 RBL2 RBM24 RDX RFX5 RHBDD1 RIDA RIMS3 RMDN1 RNF157 RNF217 SACK1H SACS SAMD11 SCAMP2 SCD SCNN1A SDC4 SELENOF SELENOP SEPHS2 SERBP1 SGPP1 SH3BGRL SH3BP5L SHFL SIAE SKA1 SKIDA1 SKIL SLC25A30 SLC2A3 SLC39A11 SLC4A8 SLC50A1 SLC66A3 SLC6A6 SLC7A2 SMAD6 SMARCA1 SMARCB1 SMC1B SMIM29 SNRPD2 SNX32 SOCS2 SORT1 SPCS3 SPRY1 SPTB ST3GAL4 STING1 STK17B STOX1 STPG3 SUCO SUOX SYNGR3 TAB3 TADA2B TAF7 TCTA TDP2 TENT5A TENT5C TGFBR1 THAP9 TIGD3 TJP3 TLE6 TM9SF4 TMED2 TMEM164 TMEM170B TMEM209 TMEM37 TMEM38B TMTC4 TNKS TPBG TPM3 TRIAP1 TRIM2 TRIM46 TRPM8 UBE2V2 USP13 VANGL1 VBP1 VGF VPS26A VPS35 VSNL1 WDR31 WNT8B XIAP YPEL3 ZBTB21 ZBTB43 ZBTB44 ZBTB45 ZCCHC24 ZMYND11 ZNF281 ZNF292 ZNF507 ZNF518A ZNF579 ZNF652 ZNF672 ZNF74 ZNF827

Column: 41419_2020_3318_MOESM12_ESM.xlsx-shDANCR_2-Up-regulated
Caption: changes in the expression of a large number of genes (Fig. 4A and Table S**3**)  Supplemental Table S3
Genes (243): ADD3 AEN AGO1 AK3 ANGPT2 AP3S1 APOBEC3H AREG ARL4A ASAP1 ATF3 ATF5 ATOH8 AVPI1 BAK1 BAX BCL7B BET1 BMAL2 BMP2 BRMS1 BTG2 BTNL9 CABP1 CAMKK2 CANX CCDC160 CCND1 CCSER2 CDH1 CDKL5 CDKN1A CEACAM1 CEMIP CHPF2 CIART CILP2 CLIC5 CNDP2 COL17A1 CPLX1 CRPPA CTDSPL CXCL8 CYBRD1 DOK3 DPEP1 DUSP2 DUSP3 DUSP4 DYRK1A EBAG9 EDA EEIG1 EGFR EGR3 EPAS1 EPB41L1 ETV6 FAM177A1 FAS FGFRL1 FKTN FLG FN1 FSTL3 FYTTD1 GALNT3 GALNT5 GAS6 GCNT3 GDF15 GDPGP1 GEN1 GJA1 GNAL GPD1 GPR87 GPRASP1 GPRASP3 GPX1 GRB2 GRHL3 GUCD1 HAUS2 HDAC3 HIC1 HIPK1 HRNR ID1 IER2 IFI44 INPP5D ITGB8 JMJD4 KAT6A KBTBD8 KIF21B KIRREL1 KLHL26 KLK10 KRT12 KRT14 KRT16 KRT5 KRT6A KRT6B KRT7 KRT80 KRT81 LAMA3 LIAT1 LPP MAGEA3 MANEAL MAPK8IP2 MCMDC2 MFAP4 MISO1 MKRN2 MPZL1 MSX2 MXI1 NECAP2 NFE2L1 NFIA NFKBIA NFKBIZ NKX1-2 NR4A1 NR4A3 NTN4 OASL OLFM1 OVOL1 OXSM PDE4D PDP2 PEA15 PEX2 PFDN1 PGRMC2 PIERCE1 PLCH2 PNKD PPM1A PPM1D PRDM1 PRDM15 PRDM2 PROM2 PSTPIP2 QKI R3HDM4 RAB11A RAB11FIP2 RAB38 RAET1L RAP1GAP2 RASSF4 RBM38 RBSN REPS2 RHOQ RIC8B RIN3 RNF25 RNMT RPRD1B RUNX2 SBSN SCML2 SERPINB5 SERTAD3 SESN1 SESN2 SHOC2 SLC35A3 SLC38A12 SLC66A3 SLC7A6 SOCS6 SOCS7 SORBS1 SOX8 SPATA18 SPATA6L SPRED3 SULF2 SUSD3 SYNM SYT13 SYTL2 SZRD1 TACSTD2 TAF5L TBC1D3C TBC1D3K TBCEL TDG TENT4B TEX2 TGFBI TIMP3 TMEM11 TMEM200A TMEM250 TMEM38B TMEM64 TMPRSS7 TNFAIP3 TPPP3 TPST2 TRIM29 TRIM35 TRIM52 TSSC4 TUBB6 UBE3D UBFD1 UBN1 UROS UTP15 VAPB VOPP1 WDR20 WFS1 WNT3A YTHDF3 YWHAB ZFAND3 ZNF114 ZNF227 ZNF239 ZNF302 ZNF34 ZNF566 ZNF596 ZNF618 ZNF627 ZNF678 ZNF684 ZNF791

Column: 41419_2020_3318_MOESM12_ESM.xlsx-shDANCR_2-Unnamed_5
Caption: changes in the expression of a large number of genes (Fig. 4A and Table S**3**)  Supplemental Table S3
Genes (260): ADD3 AEN AGO1 AK3 ANGPT2 AP3S1 APOBEC3H AREG ARHGAP21 ARL4A ASAP1 ATF3 ATF5 ATOH8 AVPI1 BAK1 BAX BCL7B BET1 BMAL2 BMP2 BRMS1 BTG2 BTNL9 CABP1 CAMKK2 CANX CCDC160 CCND1 CCSER2 CDH1 CDKL5 CDKN1A CEACAM1 CEMIP CHPF2 CIART CILP2 CLIC5 CNDP2 COL17A1 COL27A1 CPLX1 CRPPA CTDSPL CXCL8 CYBRD1 DOK3 DPEP1 DUSP2 DUSP3 DUSP4 DYRK1A EBAG9 EDA EEIG1 EFCAB10 EGFR EGR3 EPAS1 EPB41L1 ETV6 FAM177A1 FAS FGFRL1 FKTN FLG FN1 FSTL3 FYTTD1 GALNT3 GALNT5 GAS6 GCNT3 GDF15 GDPGP1 GEN1 GJA1 GLIPR1 GNAL GPD1 GPR87 GPRASP1 GPRASP3 GPX1 GRB2 GRHL3 GUCD1 HAS3 HAUS2 HDAC3 HIC1 HIPK1 HRNR IER2 IFI44 INPP5D ITGB8 JMJD4 KAT6A KBTBD8 KIF21B KIRREL1 KLHL26 KLK10 KRT12 KRT14 KRT16 KRT5 KRT6A KRT6B KRT7 KRT80 KRT81 LAMA3 LIAT1 LOC102724200 LPP MAGEA3 MANEAL MAPK8IP2 MCMDC2 MFAP4 MISO1 MKRN2 MPZL1 MSX2 MXI1 NACC1 NECAP2 NFE2L1 NFIA NFKBIA NFKBIZ NKX1-2 NR4A1 NR4A3 NTN4 OASL OLFM1 OVOL1 OXSM PBX1 PDE4D PDP2 PEA15 PEX2 PFDN1 PGRMC2 PIERCE1 PLCH2 PNKD POLDIP3 PPM1A PPM1D PRDM1 PRDM15 PRDM2 PROM2 PSTPIP2 PTCHD4 QKI R3HDM4 RAB11A RAB11FIP2 RAB38 RAET1L RAP1GAP2 RASSF4 RBM38 RBSN REPS2 RHOQ RIC8B RIN3 RNF25 RNMT RPRD1B RUNX2 SBSN SCML2 SCN8A SEMA6B SERPINB5 SERTAD3 SESN1 SESN2 SHOC2 SLC35A3 SLC38A12 SLC66A3 SLC7A6 SLMAP SNX12 SOCS6 SOCS7 SORBS1 SOX8 SPATA18 SPATA6L SPRED3 SULF2 SUSD3 SYNM SYT13 SYTL2 SZRD1 TACSTD2 TAF5L TBC1D3C TBC1D3K TBCEL TDG TENT4B TEX2 TGFBI TIMP3 TMEM11 TMEM200A TMEM250 TMEM38B TMEM64 TMPRSS7 TNFAIP3 TPPP3 TPST2 TRIM29 TRIM35 TRIM52 TSSC4 TTC39C TUBB6 UBE3D UBFD1 UBN1 UROS UTP15 VAPB VOPP1 VPS18 WDR20 WFS1 WNT3A YTHDF3 YWHAB ZFAND3 ZNF114 ZNF227 ZNF239 ZNF302 ZNF34 ZNF566 ZNF596 ZNF618 ZNF627 ZNF678 ZNF684 ZNF770 ZNF791 ZSCAN25

Column: 41419_2020_3318_MOESM12_ESM.xlsx-shDANCR_2-Unnamed_7
Caption: changes in the expression of a large number of genes (Fig. 4A and Table S**3**)  Supplemental Table S3
Genes (263): ADD3 AEN AGO1 AK3 ANGPT2 AP3S1 APOBEC3H AREG ARHGAP21 ARL4A ASAP1 ATF3 ATF5 ATOH8 AVPI1 BAK1 BAX BCL7B BET1 BMAL2 BMP2 BRMS1 BTG2 BTNL9 CABP1 CAMKK2 CANX CCDC160 CCND1 CCSER2 CDH1 CDKL5 CDKN1A CEACAM1 CEMIP CHPF2 CIART CILP2 CLIC5 CNDP2 COL17A1 COL27A1 CPLX1 CRPPA CTDSPL CXCL8 CYBRD1 DOK3 DPEP1 DUSP2 DUSP3 DUSP4 DYRK1A EBAG9 EDA EEIG1 EFCAB10 EGFR EGR3 EPAS1 EPB41L1 ETV6 FAM177A1 FAS FGFRL1 FKTN FLG FN1 FSTL3 FYTTD1 GALNT3 GALNT5 GAS6 GCNT3 GDF15 GDPGP1 GEN1 GJA1 GLIPR1 GNAL GPD1 GPR87 GPRASP1 GPRASP3 GPX1 GRB2 GRHL3 GUCD1 HAS3 HAUS2 HDAC3 HIC1 HIPK1 HRNR IER2 IFI44 INPP5D ITGB8 JMJD4 KAT6A KBTBD8 KIF21B KIRREL1 KLHL26 KLK10 KRT12 KRT14 KRT16 KRT5 KRT6A KRT6B KRT7 KRT80 KRT81 LAMA3 LIAT1 LPP MAGEA3 MANEAL MAPK8IP2 MCMDC2 MFAP4 MISO1 MKRN2 MPZL1 MSX2 MT-ND1 MT-ND2 MT-ND3 MT-ND6 MXI1 NACC1 NECAP2 NFE2L1 NFIA NFKBIA NFKBIZ NKX1-2 NR4A1 NR4A3 NTN4 OASL OLFM1 OVOL1 OXSM PBX1 PDE4D PDP2 PEA15 PEX2 PFDN1 PGRMC2 PIERCE1 PLCH2 PNKD POLDIP3 PPM1A PPM1D PRDM1 PRDM15 PRDM2 PROM2 PSTPIP2 PTCHD4 QKI R3HDM4 RAB11A RAB11FIP2 RAB38 RAET1L RAP1GAP2 RASSF4 RBM38 RBSN REPS2 RHOQ RIC8B RIN3 RNF25 RNMT RPRD1B RUNX2 SBSN SCML2 SCN8A SEMA6B SERPINB5 SERTAD3 SESN1 SESN2 SHOC2 SLC35A3 SLC38A12 SLC66A3 SLC7A6 SLMAP SNX12 SOCS6 SOCS7 SORBS1 SOX8 SPATA18 SPATA6L SPRED3 SULF2 SUSD3 SYNM SYT13 SYTL2 SZRD1 TACSTD2 TAF5L TBC1D3C TBC1D3K TBCEL TDG TENT4B TEX2 TGFBI TIMP3 TMEM11 TMEM200A TMEM250 TMEM38B TMEM64 TMPRSS7 TNFAIP3 TPPP3 TPST2 TRIM29 TRIM35 TRIM52 TSSC4 TTC39C TUBB6 UBE3D UBFD1 UBN1 UROS UTP15 VAPB VOPP1 VPS18 WDR20 WFS1 WNT3A YTHDF3 YWHAB ZFAND3 ZNF114 ZNF227 ZNF239 ZNF302 ZNF34 ZNF566 ZNF596 ZNF618 ZNF627 ZNF678 ZNF684 ZNF770 ZNF791 ZSCAN25

Column: 41419_2020_3318_MOESM12_ESM.xlsx-shDANCR_2-Unnamed_14; 41419_2020_3318_MOESM12_ESM.xlsx-shDANCR_2-Unnamed_16
Caption: changes in the expression of a large number of genes (Fig. 4A and Table S**3**)  Supplemental Table S3
Genes (250): ACOX1 ADAT2 ADIPOR2 ADRA2C AGO3 AGPAT5 AKIRIN1 ANLN AP1S1 AP3D1 APH1B ARCN1 ARF4 ARFIP1 ARHGAP29 ASB16 ATG16L1 ATL3 ATP11B ATP6AP2 ATP6V1C2 ATP6V1D BCL2L11 BEST1 BICD1 BIRC3 BMP2K BNIP3L BTN2A2 C8orf33 CALU CAMK2D CAPZA1 CAV1 CAV2 CCDC88A CD164 CDC50A CILK1 CKAP2L CLEC11A CMTM3 CMTR2 CNEP1R1 CNTD1 COL13A1 COPS7A CREBL2 DAZAP2 DBP DCLRE1B DLG3 DNAJB5 DPM1 DRC3 DRP2 EHD2 ENO2 ENPP4 EREG ERLIN2 ERRFI1 ETNK1 EXOC6 FABP5 FAM111A FAM20A FAM217B FBXL12 FBXW8 FNDC3A FOXD1 FRAS1 FZD6 GCH1 GIGYF1 GMFB GOLT1B GPD1L GPR161 GPX8 HDAC9 HEXIM1 HMGCS1 HSD17B1 IDI1 IDNK IMPG2 IREB2 ITGA2 JRK KCNB1 KCNJ10 KLF2 KLHL30 KMT5A LAMP1 LBR LCLAT1 LDLRAD3 LGALS1 LIPA LRIT3 LRRC8B LRRC8E MAL2 MAML2 MAP2 MARCHF8 MEA1 MED18 MED21 MED28 MEGF9 MGAM MILR1 MKNK2 MLLT1 MOSPD1 MR1 MSI2 MTX3 MYB MYOM2 N4BP2 NAA30 NAPEPLD NAT1 NDUFA5 NEK7 NES NFATC4 NFIX NOXO1 NPEPPS NR2F1 NSRP1 NT5E NUCKS1 NUDT16 NXPH4 ODAD1 P4HB PALLD PAPPA PAQR4 PCDH12 PCDH7 PCGF6 PCMTD1 PDLIM5 PELI3 PHTF2 PLAU PLGLB1 PLPBP POGZ POLR3F PPARA PPFIA4 PPIG PPIP5K1 PSMB2 PTPRG PTTG1IP RAB8B RALB RAP2C RAPGEF4 RBM33 RBP1 RCBTB2 REEP3 RHEB RUFY2 SACK1H SACM1L SACS SAMTOR SC5D SCAMP2 SCD SCNN1A SEPTIN11 SERPINA10 SERPINE1 SKA1 SKIDA1 SLC2A3 SLC48A1 SLC6A6 SNRPD2 SNX10 SOCS2 SORT1 ST6GAL1 STAG2 STK39 STMN1 STPG3 SUOX SYT1 TADA2B TAF9B TAGLN2 TAOK1 TEAD1 TGFBR1 THAP9 TIAM1 TMEM121B TMEM125 TMEM168 TMSB4X TNKS TPBG TPM3 TRERF1 TSC22D3 TUBA1A TWIST1 TYW3 UBA7 VBP1 VDAC1 VIM VSNL1 WAS WASHC4 WNT7A WWC3 WWTR1 XIAP ZBTB21 ZBTB3 ZBTB41 ZBTB43 ZCCHC10 ZEB1 ZMYND11 ZNF20 ZNF267 ZNF383 ZNF507 ZNF613 ZNF74 ZNF84 ZNF845 ZSCAN2 ZXDC
